Gene lists read by software from the paper's tables and supplementary files (Rummagene). Names were converted to human gene symbols, whatever the organism studied; row order is not kept.

Genes (1148): ABHD17A ABRACL ACADVL ACOT7 ACP1 ACTA2 ACTB ACTG1 ACTR1A ADH5 ADI1 ADISSP ADRM1 ADSL AGTRAP AHCY AHSA1 AIMP2 AK1 AK2 AKR1A1 AKR1B1 AKR7A2 AKT1 ALG3 ALKBH7 ALYREF ANAPC11 ANAPC15 ANAPC16 ANP32A ANP32B ANXA1 ANXA11 ANXA2 ANXA5 ANXA6 AP1S1 AP2M1 AP2S1 APEX1 APRT ARF1 ARF4 ARHGDIA ARHGDIB ARL1 ARL2 ARL3 ARL6IP4 ARLN ARPC1A ARPC1B ARPC3 ARPC4 ASL ATAD3A ATIC ATOX1 ATP5F1A ATP5F1B ATP5F1C ATP5F1D ATP5F1E ATP5IF1 ATP5MC1 ATP5MC2 ATP5MC3 ATP5ME ATP5MF ATP5MG ATP5MJ ATP5MK ATP5PB ATP5PD ATP5PF ATP5PO ATP6V0B ATP6V0C ATP6V0D1 ATP6V0E1 ATP6V1E1 ATP6V1F ATRAID AUP1 AURKAIP1 B2M BABAM1 BACC1 BANF1 BAX BBLN BCAP31 BCAS2 BCL7C BEX1 BEX3 BIRC5 BLOC1S1 BNIP3 BOLA3 BOP1 BRI3 BRK1 BSG BTF3 BUD31 BZW1 C11orf24 C12orf57 C12orf75 C18orf32 C19orf53 C1QBP C1orf122 CACYBP CALM1 CALM3 CAPNS1 CARD16 CARHSP1 CASP4 CAV2 CAVIN3 CBR1 CBX3 CCDC124 CCDC167 CCDC25 CCNB1 CCNB2 CCND3 CCT3 CCT4 CCT5 CCT7 CCT8 CD151 CD2BP2 CD320 CD59 CD63 CD81 CD99 CDC20 CDC26 CDC37 CDC42 CDK16 CDK2AP1 CDK2AP2 CDK4 CDKN3 CENPN CENPW CENPX CFL1 CFL2 CHCHD1 CHCHD10 CHCHD2 CHCHD5 CHLSN CHMP2A CHMP3 CHMP5 CHURC1 CIAO2B CIB1 CINP CIRBP CISD1 CISD3 CKLF CKS1B CLEC11A CLEC2B CLIC1 CLPP CLTA CLTB CMPK1 CNIH1 CNIH4 CNN2 CNPY2 COA3 COA4 COA6 COA8 COMMD3 COMMD4 COMMD6 COPE COPRS COPS3 COPS5 COPS6 COPS8 COPS9 COPZ1 COPZ2 COTL1 COX14 COX16 COX17 COX20 COX4I1 COX5A COX5B COX6A1 COX6B1 COX6C COX7A2 COX7A2L COX7B COX7C COX8A COXFA4 CSNK2B CSRP1 CST3 CSTB CTDNEP1 CUEDC2 CUTA CWC15 CXCL6 CXCL8 CYB5A CYB5R3 CYBA CYC1 CYCS DAD1 DAP DBI DBNL DCAF13 DCTN2 DCTN3 DCTPP1 DCXR DDA1 DDT DDX39A DDX39B DECR1 DEF8 DESI1 DGUOK DIRAS3 DMAC1 DNAJA1 DNAJC15 DNAJC19 DNAJC8 DNPH1 DPH3 DPM3 DPY30 DRAP1 DSTN DTYMK DUT DYNC1LI2 DYNLL1 DYNLRB1 DYNLT1 EBNA1BP2 ECHS1 ECI2 EDF1 EEF1A1 EEF1B2 EEF1D EEF1E1 EEF1G EFEMP2 EFHD2 EIF1 EIF2S1 EIF2S2 EIF3D EIF3E EIF3F EIF3G EIF3H EIF3I EIF3K EIF3L EIF3M EIF4A1 EIF4E2 EIF4EBP1 EIF4H EIF5A EIF5B EIF6 ELOB ELOC ELP5 EMC4 EMC6 EMG1 EMP3 ENDOG ENO1 ENY2 EPN1 ERCC1 ERGIC3 ERH ESD ETFB EVA1B EXOSC7 EXOSC8 FAAP20 FABP5 FAH FAM174C FAM177A1 FAM50A FAU FBL FDPS FDX1 FIBP FIS1 FKBP11 FKBP1A FKBP3 FKBP4 FKBP8 FSCN1 FTH1 FTL FXYD5 G6PD GABARAP GABARAPL2 GADD45GIP1 GAPDH GCSH GET3 GFUS GGCT GHITM GINS2 GIPC1 GLO1 GLRX GLRX2 GLRX3 GLRX5 GMFG GMPPB GNAS GNB2 GNG10 GNG11 GNG5 GPAA1 GPS1 GPX4 GRHPR GRPEL1 GSTO1 GSTP1 GTF2A2 GTF2H5 GTF3A GTF3C6 GUK1 GYPC H2AJ H2AZ1 H2AZ2 H3-3A HADHB HAT1 HAX1 HDDC2 HEBP2 HIGD1A HIGD2A HIKESHI HINT1 HLA-A HMGA1 HMGB1 HMGB3 HMGN1 HMGN2 HMGN3 HNRNPA1 HNRNPA2B1 HNRNPK HNRNPM HOMER3 HPRT1 HRAS HSBP1 HSD17B10 HSP90AA1 HSPA8 HSPB1 HSPE1 HYI IAH1 IDH2 IDH3G IER3IP1 IFI27L2 IFITM2 IFITM3 IFRD2 IFT25 IGFBP4 IGFBP5 IGFBP6 IK IL32 IL33 ILF2 ILK IMP4 IMPDH1 IMPDH2 ISCA1 ISCU ISG15 ISOC2 ITGAE ITGB1BP1 ITPA JOSD2 JPT1 JTB KDELR2 KDELR3 KGD4 KRT10 KRT18 KRTCAP2 KXD1 LAMTOR1 LAMTOR2 LAMTOR4 LAMTOR5 LARP6 LDHA LDHB LGALS1 LGALS3 LGALS3BP LLPH LMAN2 LMNA LSM1 LSM2 LSM3 LSM4 LSM5 LSM7 LY6E MAD2L1 MAGED2 MAGOH MAGOHB MALSU1 MAP1B MAP1LC3B MAP2K2 MAPRE1 MARCKSL1 MAZ MCM7 MCRIP1 MCTS1 MCUR1 MDH1 MDH2 MEA1 METRN METTL26 METTL5 MGAT4B MGMT MGST3 MICOS10 MICOS13 MIEN1 MIF MLF2 MMADHC MMP24OS MOCS2 MPC2 MPG MPLKIP MPV17 MRFAP1 MRPL11 MRPL12 MRPL13 MRPL14 MRPL15 MRPL17 MRPL19 MRPL20 MRPL21 MRPL22 MRPL24 MRPL27 MRPL28 MRPL33 MRPL36 MRPL37 MRPL38 MRPL4 MRPL40 MRPL41 MRPL42 MRPL43 MRPL47 MRPL51 MRPL52 MRPL54 MRPL55 MRPL57 MRPL58 MRPS11 MRPS12 MRPS15 MRPS16 MRPS17 MRPS18C MRPS2 MRPS21 MRPS22 MRPS23 MRPS24 MRPS26 MRPS33 MRPS34 MRPS7 MT-ATP6 MT-ATP8 MT-CO1 MT-CO2 MT-CO3 MT-CYB MT-ND1 MT-ND2 MT-ND3 MT-ND4 MT-ND4L MT-ND5 MT-ND6 MT1A MT1E MT1X MT2A MTCH1 MTCH2 MTLN MTX1 MVP MXD4 MXRA7 MYDGF MYG1 MYL12A MYL12B MYL6 MYL6B MYL9 MZT1 MZT2A MZT2B NAA10 NAA20 NAA38 NACA NANS NAXE NBDY NCBP2 NDUFA1 NDUFA10 NDUFA11 NDUFA12 NDUFA13 NDUFA2 NDUFA3 NDUFA5 NDUFA6 NDUFA7 NDUFA8 NDUFA9 NDUFAB1 NDUFAF2 NDUFAF3 NDUFAF8 NDUFB1 NDUFB10 NDUFB11 NDUFB2 NDUFB3 NDUFB4 NDUFB5 NDUFB6 NDUFB7 NDUFB8 NDUFB9 NDUFC1 NDUFC2 NDUFS2 NDUFS3 NDUFS4 NDUFS5 NDUFS6 NDUFS7 NDUFS8 NDUFV1 NDUFV2 NDUFV3 NEDD8 NELFE NENF NGRN NHP2 NICOL1 NIT2 NME1 NME2 NME4 NOL7 NOP10 NOP16 NOP53 NOSIP NPC2 NPDC1 NPM1 NPM3 NQO1 NSA2 NT5C NT5DC2 NTMT1 NUDC NUDT1 NUDT21 NUDT5 NUTF2 OAZ1 ODC1 OPTN ORMDL2 OST4 OSTC OTUB1 OXA1L PA2G4 PABPC4 PAIP2 PAM16 PARK7 PAXX PCLAF PCNA PCNP PDAP1 PDCD2 PDCD5 PDHA1 PDLIM1 PDLIM2 PDZD11 PEA15 PET100 PFDN1 PFDN2 PFDN4 PFDN5 PFDN6 PFN1 PFN2 PGAM1 PGK1 PGLS PHB1 PHB2 PHF19 PHF5A PHLDA2 PHPT1 PIN1 PIN4 PKM PLGRKT PLP2 PNKD PNP POLD2 POLD4 POLDIP2 POLE4 POLR2E POLR2F POLR2G POLR2H POLR2I POLR2J POLR2K POLR2L POLR3K POMP POP5 PPA1 PPDPF PPIA PPIC PPIH PPP1CA PPP1R14B PPP1R7 PPP2R1A PPP4C PRDX1 PRDX2 PRDX3 PRDX4 PRDX5 PRDX6 PRELID1 PRMT1 PRPF31 PRR13 PRSS3 PSMA1 PSMA2 PSMA3 PSMA4 PSMA5 PSMA6 PSMA7 PSMB1 PSMB2 PSMB3 PSMB4 PSMB5 PSMB6 PSMB7 PSMC1 PSMC2 PSMC3 PSMC4 PSMC5 PSMD13 PSMD14 PSMD3 PSMD4 PSMD6 PSMD8 PSMD9 PSME1 PSME2 PSME3 PSMG1 PTGES3 PTGR1 PTMA PTMS PTTG1 PUF60 RAB11A RAB13 RAB32 RAB34 RAB5C RAB5IF RABAC1 RAC2 RACK1 RAN RANBP1 RBCK1 RBIS RBM3 RBM42 RBM8A RBX1 RCN3 RER1 REX1BD REXO2 RGS10 RHOA RHOC RNASEH2C RNASEK RNF126 RNF181 RNF7 RNH1 ROMO1 RPA3 RPF2 RPL10 RPL10A RPL11 RPL12 RPL13 RPL13A RPL14 RPL15 RPL17 RPL18 RPL18A RPL19 RPL21 RPL22 RPL22L1 RPL23 RPL23A RPL24 RPL26 RPL26L1 RPL27 RPL27A RPL28 RPL29 RPL3 RPL30 RPL31 RPL32 RPL34 RPL35 RPL35A RPL36 RPL36A RPL36AL RPL37 RPL37A RPL38 RPL39 RPL39L RPL4 RPL41 RPL5 RPL6 RPL7 RPL7A RPL8 RPL9 RPLP0 RPLP1 RPLP2 RPP30 RPS10 RPS11 RPS12 RPS13 RPS14 RPS15 RPS15A RPS16 RPS17 RPS18 RPS19 RPS19BP1 RPS2 RPS20 RPS21 RPS23 RPS24 RPS25 RPS26 RPS27 RPS27A RPS27L RPS28 RPS29 RPS3 RPS3A RPS4X RPS5 RPS6 RPS7 RPS8 RPS9 RPSA RRAGA RRAS RRM2 RRP7A RSL24D1 RTCA RTL8C RTRAF RUVBL2 S100A10 S100A11 S100A13 S100A16 S100A6 SAMM50 SAP18 SAR1A SCAND1 SCP2 SDCBP SDF2L1 SDHB SDHC SDHD SEC11A SEC13 SEC22B SEC61B SEC61G SELENOH SELENOK SELENOM SELENOT SELENOW SEM1 SEPHS1 SERF2 SERP1 SERPINB6 SF3B5 SF3B6 SH3BGRL3 SHMT2 SIGMAR1 SIVA1 SKA2 SKP1 SLC25A1 SLC25A11 SLC25A3 SLC25A39 SLC25A5 SLC25A6 SLIRP SLX9 SMDT1 SMIM26 SMS SNF8 SNRNP25 SNRPA SNRPA1 SNRPB SNRPB2 SNRPC SNRPD1 SNRPD2 SNRPD3 SNRPE SNRPF SNRPG SNU13 SNX17 SNX3 SOD1 SORBS3 SPAG7 SPCS1 SRA1 SRI SRM SRP14 SRP19 SRP9 SRSF9 SSB SSBP1 SSNA1 SSR2 SSR4 SSU72 ST13 STIP1 STK25 STMN1 STMP1 STOML2 STRAP STUB1 SUB1 SUCLG1 SUGT1 SUMO1 SUMO2 SUMO3 SUPT4H1 SWI5 TAF10 TAF12 TAF9 TAGLN TAGLN2 TALDO1 TAX1BP3 TBCA TBCB TCEAL3 TCEAL4 TCEAL8 TCEAL9 TCP1 TECR TFPI2 TGFB1I1 THOC7 TIMCC TIMM10 TIMM13 TIMM50 TIMM8B TIMMDC1 TIMP1 TIMP2 TK1 TKT TLE5 TMA7 TMED2 TMEM126A TMEM141 TMEM147 TMEM14C TMEM160 TMEM167A TMEM208 TMEM219 TMEM230 TMEM256 TMEM258 TMEM259 TMSB10 TMSB4X TOMM22 TOMM5 TOMM6 TOMM7 TP53I3 TPD52L2 TPGS2 TPI1 TPM2 TPRKB TPT1 TRAPPC1 TRAPPC2L TRAPPC4 TRAPPC5 TRIM28 TRIR TRMT112 TSLIG1 TSPAN4 TSPO TSR3 TUBA1A TUBA1B TUBA1C TUBB TUBB2A TUBB3 TUBB4B TUBG1 TUFM TXN TXN2 TXNDC17 TXNDC9 TXNL4A TYMS UBA1 UBA52 UBB UBE2A UBE2L3 UBE2M UBE2N UBE2S UBE2T UBE2V1 UBE2V2 UBL5 UBXN1 UCHL1 UCHL3 UFC1 UFD1 UFM1 UPP1 UQCC2 UQCC3 UQCC5 UQCR10 UQCR11 UQCRB UQCRC1 UQCRC2 UQCRFS1 UQCRH UQCRQ UROD UROS UTP11 UXT VAMP3 VAMP5 VBP1 VDAC1 VDAC2 VDAC3 VIM VKORC1 VPS25 VPS28 VPS29 VTI1B WDR1 WDR18 WDR83OS XRCC6 YBX1 YIF1A YIPF3 YWHAE YWHAH YWHAQ ZCRB1 ZDHHC12 ZMAT2 ZNF593 ZNHIT1 ZNRD2 ZWINT
Column: 41598_2025_19453_MOESM5_ESM.xlsx-Cluster_3_gene_profile-FeatureName

Genes (2094): AAGAB AAK1 AATF ABCA1 ABCC1 ABCC3 ABCC4 ABCD3 ABHD12 ABI1 ABI2 ABI3BP ABL1 ABL2 ABLIM3 ABTB2 ACACA ACAP2 ACBD3 ACBD6 ACER3 ACO1 ACSL3 ACSL4 ACTN4 ACVR1 ACVR2A ACYP2 ADAM10 ADAM9 ADAMTS1 ADAMTS12 ADAMTS2 ADAMTS6 ADAMTS9 ADAR ADARB1 ADCY3 ADCY9 ADD1 ADD3 ADGRG6 ADGRL2 ADGRL3 ADIPOR2 ADK ADNP ADORA2B AEBP2 AFAP1 AFF1 AFF4 AFG2A AGAP1 AGFG1 AGO2 AGO3 AGPAT3 AGPS AGTPBP1 AHCTF1 AHCYL2 AHI1 AHR AHRR AKAP10 AKAP13 AKAP8L AKAP9 AKT3 ALCAM ALDH1L2 ALMS1 ALPK2 ALS2 AMBRA1 AMMECR1 AMOTL1 ANAPC7 ANGPT1 ANK3 ANKFY1 ANKHD1 ANKIB1 ANKLE2 ANKRD11 ANKRD12 ANKRD13C ANKRD17 ANKRD28 ANKS1A ANO10 ANO4 ANO6 ANTXR1 ANTXR2 AOPEP AP1G1 AP2A1 AP2A2 AP2B1 AP3B1 AP3D1 AP3S2 APBB2 APC APLP2 APP APPBP2 APPL2 APTX AQR ARB2A AREL1 ARFGAP3 ARFGEF1 ARFGEF2 ARFIP1 ARGLU1 ARHGAP10 ARHGAP11B ARHGAP12 ARHGAP17 ARHGAP18 ARHGAP21 ARHGAP22 ARHGAP24 ARHGAP29 ARHGAP31 ARHGAP35 ARHGAP42 ARHGAP5 ARHGEF10 ARHGEF11 ARHGEF12 ARHGEF18 ARHGEF26 ARHGEF28 ARHGEF3 ARHGEF7 ARID1A ARID1B ARID2 ARID4B ARID5B ARIH1 ARIH2 ARL15 ARL8B ARMC8 ARMC9 ARMH3 ARSJ ASAP1 ASAP2 ASB3 ASCC3 ASH1L ASPH ASPM ASXL1 ASXL2 ATAD1 ATAD2 ATAD2B ATE1 ATF6 ATF7 ATF7IP ATG5 ATG7 ATM ATP10D ATP11A ATP11B ATP11C ATP13A3 ATP2A2 ATP2B1 ATP2B4 ATP2C1 ATP6V1H ATP8B1 ATP9B ATR ATRN ATRX ATXN1 ATXN10 ATXN2 ATXN7 ATXN7L1 AVEN AVL9 AXL B3GALNT2 B4GALT1 B4GALT5 BABAM2 BACH1 BAZ1A BAZ1B BAZ2B BBS9 BBX BCAR3 BCAS3 BCAT1 BCKDHB BCL2L1 BCL2L13 BDNF BDP1 BICC1 BICD1 BIN3 BIRC6 BLTP1 BLTP3B BMERB1 BMP2K BMPER BMPR1A BMPR2 BNC2 BOD1L1 BPTF BRAF BRD10 BRD4 BRD9 BRIP1 BRWD1 BTAF1 BTBD10 BTBD7 BTBD9 BTD BTRC C1GALT1 C1QTNF1 C1orf21 C2CD3 CAB39 CABIN1 CACNA1C CACNA2D1 CACNG8 CADPS2 CALD1 CAMK2D CAMKMT CAMSAP2 CAND1 CAPN2 CAPRIN1 CAPZA1 CAPZB CARMIL1 CARS1 CARS2 CASK CBFA2T2 CBFB CBL CBLB CBR4 CCAR1 CCBE1 CCDC102B CCDC12 CCDC138 CCDC14 CCDC18 CCDC57 CCDC6 CCDC88A CCDC91 CCM2 CCNH CCNL1 CCNL2 CCNY CCSER2 CD2AP CD44 CDC14B CDC27 CDC42BPA CDC42BPB CDC42EP3 CDC42SE2 CDC73 CDH13 CDH2 CDH20 CDH4 CDH6 CDIN1 CDK12 CDK13 CDK14 CDK17 CDK5RAP2 CDK6 CDK8 CDKAL1 CDR2 CDYL CELF1 CEMIP2 CENPE CENPK CENPP CEP112 CEP128 CEP164 CEP170 CEP192 CEP350 CEP83 CEP85L CERS5 CERS6 CERT1 CFDP1 CFH CFLAR CHCHD3 CHD1 CHD2 CHD6 CHD8 CHD9 CHFR CHIC2 CHM CHRM2 CHST11 CHSY1 CIT CKAP5 CLASP1 CLASP2 CLEC16A CLIC4 CLINT1 CLIP1 CLIP2 CLMB CLMP CLOCK CLSTN1 CLTC CLTCL1 CMIP CMKLR2 CMSS1 CNOT1 CNOT2 CNOT4 CNST CNTLN CNTN3 COA1 COG5 COG6 COL12A1 COL13A1 COL1A1 COL1A2 COL3A1 COL4A1 COL4A2 COL4A5 COL5A1 COL5A2 COL6A1 COL6A2 COL6A3 COL8A1 COLGALT1 COMMD1 COMMD10 COP1 COPA CORO1C CPEB4 CPED1 CPLANE1 CPNE8 CPSF6 CRADD CREB1 CREB3L2 CREBBP CRIM1 CRISPLD2 CRK CRTC3 CS CSE1L CSGALNACT1 CSGALNACT2 CSNK1A1 CSNK1G1 CSNK2A1 CSPP1 CSTF3 CSTPP1 CTBP2 CTCF CTDSPL CTDSPL2 CTIF CTNNA1 CTNNB1 CTNND1 CTPS1 CTTN CTTNBP2NL CUEDC1 CUL1 CUL2 CUL3 CUL4A CUL4B CUL5 CUX1 CWC27 CXCL12 CYFIP1 CYP1B1 CYP20A1 CYRIB CYTH3 DAAM1 DAP3 DCAF10 DCAF5 DCAF6 DCAF7 DCBLD1 DCBLD2 DCLK2 DCP1A DCTN4 DCUN1D4 DDAH1 DDB1 DDHD1 DDR2 DDX10 DDX17 DDX42 DDX46 DDX50 DDX6 DECR1 DENND1A DENND2B DENND4A DENND4C DENND5A DENND5B DEPTOR DGKH DGKI DHRSX DHX15 DHX57 DHX9 DIAPH1 DIAPH2 DIAPH3 DICER1 DIDO1 DIO2 DIP2A DIP2B DIP2C DIS3L2 DLC1 DLG1 DLGAP4 DMD DNAAF9 DNAJB14 DNAJB6 DNAJC1 DNAJC11 DNAJC5 DNER DNM1L DNM2 DNMBP DOCK1 DOCK10 DOCK4 DOCK5 DOCK7 DPH6 DPP8 DPY19L3 DPYD DPYSL3 DRG1 DSE DST DTWD1 DYM DYNC1H1 DYNC1LI2 DYNC2H1 DYRK1A E2F3 E2F7 ECE1 ECHDC1 ECPAS EDIL3 EEA1 EEF1AKMT2 EEFSEC EFEMP1 EFR3A EFTUD2 EGFR EHBP1 EHMT1 EIF2AK2 EIF2B3 EIF2S3 EIF4A2 EIF4E EIF4G3 ELF1 ELF2 ELK3 ELL2 ELOVL5 ELOVL6 ELP4 EML4 EMP1 ENAH ENG ENOSF1 ENOX2 ENTPD7 EP300 EP400 EPAS1 EPB41L2 EPB41L5 EPC1 EPC2 EPG5 EPN2 EPS15 EPS15L1 EPS8 ERBIN ERC1 ERCC6L2 ERCC8 ERGIC1 ERRFI1 ESF1 ESYT2 ETFA ETNK1 ETS1 ETV6 EVA1C EVC EVI5 EVL EWSR1 EXOC2 EXOC4 EXOC6B EXT1 EXT2 EYA3 F3 FAF1 FAF2 FAM107B FAM120A FAM120B FAM133B FAM13A FAM13B FAM168A FAM168B FAM171A1 FAM193A FAM222B FANCA FANCC FAP FAR1 FARP1 FARP2 FARS2 FARSB FAT1 FAT4 FBH1 FBN1 FBN2 FBXL17 FBXL2 FBXL5 FBXL7 FBXO11 FBXO28 FBXO42 FBXW11 FBXW7 FBXW8 FCHSD2 FER FERMT2 FEZ2 FGD4 FGF2 FGFR1 FIGN FILIP1L FIP1L1 FKBP10 FKBP5 FLI1 FLNB FMNL2 FN1 FNBP1 FNBP4 FNDC3A FNDC3B FNIP1 FNIP2 FNTA FOCAD FOSL1 FOXJ3 FOXK1 FOXK2 FOXN2 FOXN3 FOXO1 FOXO3 FOXP1 FRMD3 FRMD4A FRMD6 FRMPD4 FRS2 FRYL FSD1L FSTL1 FTO FUBP1 FUBP3 FUS FUT8 FYN FZD6 G2E3 GABBR2 GABPB1 GAK GALK2 GALNT1 GALNT10 GALNT11 GALNT2 GANAB GAPVD1 GAREM1 GATA4 GATAD2A GATAD2B GBE1 GBF1 GCC2 GCLM GCN1 GCNT1 GFPT1 GFPT2 GGNBP2 GGT5 GIGYF2 GLG1 GLI2 GLI3 GLIS1 GLIS3 GLMN GLS GLUD1 GLYR1 GMDS GNA12 GNAI1 GNAQ GNB1 GNG12 GOLGA3 GOLGA4 GOLGB1 GOLM2 GOLPH3 GON4L GOPC GORASP2 GOSR1 GPATCH2 GPATCH2L GPATCH8 GPBP1 GPBP1L1 GPC6 GPCPD1 GPHN GPI GPR107 GPR135 GPR176 GPRC5A GRAMD1A GRB10 GRB2 GREM1 GRK5 GSE1 GSK3B GSTCD GTF2E2 GTF2F2 GTF2I GTF2IRD1 HAS2 HBS1L HDAC4 HDAC7 HDAC8 HDGFL3 HEATR1 HEATR5A HECTD1 HECTD4 HEG1 HELLS HELZ HERC1 HERC2 HERC4 HGF HGSNAT HIBADH HIBCH HIF1A HIP1 HIPK2 HIPK3 HIVEP1 HIVEP2 HIVEP3 HK1 HLCS HM13 HMBOX1 HMGA2 HMGXB4 HNRNPC HNRNPH1 HOOK3 HP1BP3 HPCAL1 HRH1 HS2ST1 HS3ST3A1 HSD11B1 HSDL2 HSF1 HSPG2 HTR7 HTT HUWE1 HYCC1 HYCC2 IARS1 IBTK ICAM1 IDE IGF1R IGF2BP2 IGF2BP3 IGF2R IGFBP5 IGFBP7 IL1R1 IL33 IL4R IL6ST ILKAP ILRUN IMMP2L IMMT INHBA INO80 INO80D INSYN2B INTS6 INVS IP6K1 IPO7 IPO9 IQCB1 IQCJ-SCHIP1 IQGAP1 IRAK3 IREB2 IRS1 IRS2 IST1 ITCH ITFG1 ITGA1 ITGA2 ITGA3 ITGAV ITGB3BP ITGB5 ITGBL1 ITPR2 ITSN1 IWS1 JAK2 JARID2 JAZF1 JMJD1C KANSL1 KAT6A KAT6B KATNAL1 KATNBL1 KCMF1 KCND2 KCNMA1 KCNQ5 KCTD16 KDM2A KDM4B KDM4C KDM5A KDM5B KDM6A KHDC4 KIAA0232 KIAA0319L KIAA1328 KIDINS220 KIF13A KIF18B KIF1B KIF26B KIF2A KIF4A KIFC3 KIRREL1 KLC1 KLF12 KLF7 KLF9 KLHDC10 KLHL20 KLHL29 KLHL5 KMT2A KMT2C KMT2E KMT5B KNL1 KPNA1 KPNA3 KPNA4 KPNA6 KRIT1 LACTB LAMA2 LAMA4 LAMB1 LAMC1 LAMP1 LARGE1 LARP1 LARP1B LARP4 LARP4B LARS2 LASP1 LATS1 LATS2 LCLAT1 LCOR LCORL LDLR LDLRAD3 LENG8 LHFPL2 LHFPL6 LIFR LIMS1 LIN52 LIN7A LMBR1 LMCD1 LMO7 LONP2 LOXL2 LPAR1 LPGAT1 LPP LRBA LRCH1 LRCH3 LRP1 LRP6 LRPPRC LRRC41 LRRC8D LRRFIP1 LRRFIP2 LRRK1 LSM14A LTBP1 LUC7L LUC7L2 LUC7L3 LUZP1 LYRM4 MACF1 MAD1L1 MAGED1 MAGI1 MAGI2 MAGI3 MALT1 MAML2 MAN1A2 MAN2A1 MAOA MAP1B MAP2K1 MAP2K4 MAP2K5 MAP3K13 MAP3K14 MAP3K2 MAP3K20 MAP3K4 MAP3K5 MAP4 MAP4K3 MAP4K4 MAP4K5 MAPK1 MAPK14 MAPK6 MAPK8 MAPK8IP3 MAPKAP1 MAPRE2 MARCHF3 MARCHF5 MARCHF6 MARCHF7 MARK3 MARK4 MAST2 MB21D2 MBD5 MBNL1 MBNL2 MBOAT2 MCC MCPH1 MCU MDFIC MDM2 MDM4 MDN1 ME1 MECP2 MED13 MED13L MED15 MED27 MEF2A MEIS1 MEIS2 MELK METTL15 METTL16 MFHAS1 MGA MGAT5 MGMT MIB1 MICAL2 MICAL3 MICU1 MICU2 MICU3 MIER1 MIGA1 MIPOL1 MIS18BP1 MKLN1 MLLT10 MLLT3 MLPH MLXIP MME MMS22L MNAT1 MOB1B MOK MON2 MOSMO MPDZ MPHOSPH8 MPHOSPH9 MPP3 MPRIP MPZL1 MRC2 MRPL1 MRPS27 MRTFA MRTFB MSANTD2 MSANTD3 MSH3 MSI2 MSRB3 MT-ATP6 MT-ATP8 MT-CO1 MT-CO2 MT-CO3 MT-CYB MT-ND1 MT-ND2 MT-ND3 MT-ND4 MT-ND4L MT-ND5 MT-ND6 MTA3 MTAP MTCL1 MTCL2 MTF2 MTHFD1L MTMR2 MTOR MTR MTREX MVP MYCBP2 MYH10 MYH9 MYLK MYO10 MYO19 MYO1B MYO1D MYO1E MYO5A MYO6 MYO9A MYO9B MYOF MYSM1 N4BP2L2 NAA15 NAA25 NAA35 NAALADL2 NABP1 NALCN NALF1 NAMPT NAPG NAV1 NAV2 NAV3 NBAS NBEAL1 NCEH1 NCK1 NCKAP1 NCKAP5 NCOA1 NCOA2 NCOA3 NCOA6 NCOA7 NCOR1 NCOR2 NDEL1 NDFIP1 NDUFAF2 NDUFS1 NECTIN2 NECTIN3 NEDD4 NEGR1 NEK1 NEK6 NEK7 NEMF NEXN NF1 NF2 NFAT5 NFATC3 NFE2L2 NFIA NFIB NFKB1 NFX1 NHSL1 NIBAN2 NID2 NIN NIPBL NKTR NLK NME7 NMT1 NOL10 NOP58 NOTCH2 NPC1 NPEPPS NPLOC4 NPTN NR1H4 NR3C1 NRCAM NRDC NREP NRF1 NRIP1 NRP1 NRXN3 NSD1 NSD2 NSD3 NSMAF NSMCE2 NSRP1 NSUN2 NT5C2 NT5C3A NUBPL NUDCD1 NUDCD3 NUFIP2 NUMB NUP107 NUP153 NUP160 NUP214 NUP54 NUP58 NUP93 NUP98 NUS1 NVL NXN ODF2L ODR4 OGA OGT OLA1 OPA1 OPHN1 ORC2 OSBPL1A OSBPL3 OSBPL5 OSBPL6 OSBPL8 OSBPL9 OSMR OTUD7B OXR1 OXSR1 P3H2 P4HA1 PACS1 PACSIN2 PAFAH1B1 PAK2 PALLD PALM2AKAP2 PALS1 PAM PAN3 PANK2 PAPPA PAPSS2 PARD3 PARD3B PARN PARP4 PARVA PARVB PAWR PAXBP1 PBRM1 PBX1 PBX3 PCBP3 PCCA PCDH7 PCDH9 PCED1B PCGF5 PCM1 PCNX1 PCNX2 PCNX4 PCSK7 PCYT1A PDCD11 PDCD6IP PDE10A PDE1A PDE3A PDE4B PDE4D PDE4DIP PDE5A PDE7B PDE8A PDGFC PDGFRA PDIA5 PDLIM5 PDS5A PDS5B PDSS2 PDXDC1 PDZD8 PEAK1 PEX14 PHACTR2 PHACTR4 PHC2 PHC3 PHF14 PHF20 PHF20L1 PHF21A PHF3 PHIP PHKB PHLDB1 PHLDB2 PHLPP1 PHTF2 PHYKPL PI4KA PIAS1 PIBF1 PICALM PID1 PIEZO1 PIEZO2 PIGL PIK3C2A PIK3C3 PIK3CB PIP4K2A PIP5K1A PISD PITPNA PITPNB PKD2 PKN2 PKP4 PLA2G4A PLAA PLAGL1 PLAT PLD3 PLEC PLEKHA2 PLEKHA5 PLEKHM2 PLOD1 PLOD2 PLPP1 PLS3 PLSCR4 PLXDC2 PLXNA2 PMM2 PNISR PNN PNPT1 POGZ POLA1 POLK POLQ POLR1A POLR2A POLR2B POLR2J3 POLR3B POM121 POU2F1 PPA2 PPARD PPARG PPFIA1 PPFIBP1 PPHLN1 PPIP5K2 PPME1 PPP1CB PPP1R10 PPP1R12A PPP1R12B PPP2CB PPP2R2A PPP2R3A PPP2R5C PPP2R5E PPP3CA PPP3CB PPP3CC PPP3R1 PPP4R1 PPP4R2 PPP4R3A PPP4R3B PPP6R2 PPP6R3 PRDM2 PREP PRH1 PRICKLE2 PRIM2 PRKACB PRKAG1 PRKAG2 PRKAR2A PRKCA PRKCE PRKCI PRKD1 PRKDC PRKG1 PRKRIP1 PRORP PRP4K PRPF38B PRR14L PRR16 PRRC2B PRRG1 PRUNE2 PSAP PSD3 PSEN1 PSME4 PSPC1 PTBP2 PTBP3 PTCD3 PTEN PTGR1 PTGS2 PTK2 PTPN1 PTPN11 PTPN12 PTPN14 PTPN2 PTPN4 PTPN9 PTPRA PTPRE PTPRF PTPRG PTPRJ PTPRK PTPRM PTRH2 PUDP PUM1 PUM2 PUM3 PUS7 PXDN PXN QKI QRICH1 QSER1 QSOX1 QTMAN R3HCC1L R3HDM1 R3HDM2 RAB10 RAB11A RAB11FIP3 RAB1A RAB28 RAB31 RAB3GAP1 RAB3GAP2 RAB6A RAB7A RAB8B RABEP1 RABGAP1 RABGAP1L RABGEF1 RAD23B RAD51B RAD54L2 RAF1 RAI1 RAI14 RALA RALGAPA1 RALGAPB RALGPS2 RANBP17 RANBP2 RANBP9 RAP1A RAP1B RAP1GDS1 RAPGEF1 RAPGEF2 RAPGEF6 RAPH1 RARB RARS2 RASA1 RASA2 RASA3 RASAL2 RASSF8 RB1 RB1CC1 RBBP4 RBFOX2 RBL1 RBM25 RBM26 RBM27 RBM33 RBM39 RBM5 RBM6 RBMS1 RBMS2 RBMS3 RBPJ RBPMS RC3H1 RC3H2 RCOR1 RECK REEP3 RELCH REPS1 RERE REV3L RFTN1 RFWD3 RFX7 RFX8 RGL1 RGS20 RHBDD1 RHOBTB3 RIC1 RICTOR RIF1 RIN2 RIN3 RIOK3 RLF RNF111 RNF115 RNF121 RNF145 RNF149 RNF168 RNF169 RNF19A RNF213 RNF216 RNF217 RNF24 RNF38 RNF4 RNGTT ROBO1 ROCK1 ROCK2 ROR1 ROR2 RPAP2 RPRD1A RPRD2 RPS6KA2 RPS6KA3 RPS6KC1 RPTOR RRAS2 RRBP1 RREB1 RSBN1L RSF1 RSRC1 RSRC2 RSRP1 RSU1 RTN3 RTTN RUFY3 RUNX1 RUNX2 RUSC2 RYK SAE1 SAFB SAMD4A SARNP SASH1 SAT1 SATB2 SBF2 SCAF11 SCAF4 SCAF8 SCAPER SCFD1 SCFD2 SCLT1 SCMH1 SCN9A SCP2 SDAD1 SDCCAG8 SDK1 SEC14L1 SEC22A SEC22B SEC23A SEC23IP SEC24A SEC24B SEC24D SEC31A SEC63 SECISBP2L SEL1L3 SEMA3C SEMA5A SENP5 SENP6 SEPTIN11 SEPTIN2 SEPTIN9 SETD2 SETD5 SETX SF1 SF3B3 SFSWAP SFXN1 SFXN5 SGIP1 SGMS1 SH2B3 SH2D4A SH3BP4 SH3D19 SH3KBP1 SH3PXD2A SH3RF1 SH3RF3 SHB SHC3 SHLD2 SHOC2 SHPRH SIK2 SIK3 SIL1 SIMC1 SIPA1L1 SIPA1L3 SKI SKIC3 SKIL SLC10A7 SLC16A1 SLC20A1 SLC20A2 SLC22A15 SLC24A3 SLC25A12 SLC25A13 SLC25A24 SLC25A37 SLC25A43 SLC2A13 SLC30A5 SLC30A7 SLC30A9 SLC35D4 SLC38A2 SLC38A6 SLC39A11 SLC39A14 SLC44A1 SLC4A7 SLC7A1 SLC7A11 SLC7A2 SLC7A6 SLCO3A1 SLF2 SLIT2 SLMAP SLTM SMAD2 SMAD3 SMAD4 SMAD5 SMAD6 SMARCA4 SMARCC1 SMC5 SMC6 SMCHD1 SMG1 SMG6 SMG7 SMURF1 SMURF2 SMYD3 SND1 SNTB2 SNX13 SNX14 SNX24 SNX25 SNX29 SNX4 SNX8 SNX9 SON SOS1 SOS2 SOX5 SP100 SP3 SPACA6 SPAG9 SPATS2 SPATS2L SPECC1L SPEN SPG11 SPG7 SPIDR SPIN1 SPIRE1 SPOCD1 SPOCK1 SPON2 SPPL2A SPPL3 SPRED1 SPRED2 SPTAN1 SPTBN1 SPTLC1 SPTLC2 SRBD1 SREBF2 SREK1 SRGAP1 SRGAP2 SRP54 SRPK1 SRPK2 SRPX2 SRSF10 SRSF11 SRSF4 SS18 SSBP2 SSBP3 SSH1 SSH2 ST3GAL1 ST3GAL3 STAG1 STAG2 STARD13 STAT3 STAU2 STK10 STK17A STK24 STK3 STK39 STK4 STRN STRN3 STT3B STX12 STX16 STX8 STXBP5 STXBP6 SUCLA2 SUCLG2 SUCO SUGCT SUGP2 SULT1E1 SUMF1 SUPT3H SUPT6H SUSD6 SUZ12 SVEP1 SVIL SYMPK SYNE1 SYNJ2 TAB2 TAF1 TAF15 TAF1D TAF2 TAF3 TANC1 TANC2 TANGO6 TANK TAOK1 TAOK3 TASOR2 TASP1 TAX1BP1 TBC1D1 TBC1D16 TBC1D19 TBC1D2 TBC1D22A TBC1D23 TBC1D4 TBC1D5 TBCD TBCK TBK1 TBL1X TBL1XR1 TCERG1 TCF12 TCF25 TCF4 TCF7L2 TDG TDRD3 TEAD1 TECPR2 TENT2 TENT4A TET2 TFCP2 TFDP2 TFPI TFRC TGFB2 TGFBR2 THADA THBS1 THBS2 THOC2 THRAP3 THSD4 TIAM2 TJP1 TJP2 TLK1 TLK2 TM2D1 TM9SF3 TM9SF4 TMCC1 TMEM117 TMEM120B TMEM131 TMEM135 TMEM156 TMEM164 TMEM165 TMEM181 TMEM245 TMEM259 TMEM263 TMEM41B TMEM44 TMEM87A TMOD3 TMTC1 TMX3 TNFRSF10B TNFRSF10D TNIK TNKS TNPO1 TNPO2 TNPO3 TNRC18 TNRC6A TNRC6B TNS1 TNS3 TOM1L2 TOP1 TOX2 TPST1 TRA2A TRA2B TRAF3 TRAK1 TRAM2 TRAPPC10 TRAPPC12 TRAPPC8 TRAPPC9 TRERF1 TRIM33 TRIM37 TRIM38 TRIM44 TRIM56 TRIO TRIP11 TRIP12 TRMT11 TRPC1 TRPC4 TRPC4AP TRPM7 TRPS1 TRRAP TSC22D1 TSC22D2 TSPAN5 TSPAN9 TTC17 TTC19 TTC27 TTC28 TTC3 TTC7A TTL TTLL5 TULP4 TUSC3 TUT4 TUT7 TVP23C TWIST2 TWSG1 TXNRD1 TYW1 UACA UBA2 UBA6 UBAC2 UBAP1 UBAP2 UBAP2L UBASH3B UBE2D2 UBE2E1 UBE2E2 UBE2E3 UBE2G1 UBE2G2 UBE2H UBE2K UBE2O UBE2R2 UBE2W UBE3A UBE3C UBE4B UBP1 UBQLN1 UBR1 UBR2 UBR3 UBR4 UBR5 UCK2 UGCG UGGT1 UGGT2 UHRF2 UIMC1 ULK4 UNC5C UPF2 UPF3A UQCC1 URB1 URI1 USO1 USP10 USP12 USP15 USP22 USP24 USP25 USP3 USP32 USP33 USP34 USP47 USP48 USP53 USP8 USP9X USPL1 UTP20 UTRN UVRAG VAV2 VCAM1 VCAN VCL VEGFC VEPH1 VEZT VGLL3 VGLL4 VIRMA VKORC1L1 VMP1 VOPP1 VPS13A VPS13B VPS13C VPS13D VPS35L VPS45 VPS53 VPS54 VPS8 VRK1 VRK2 VTA1 VTI1A VWA8 WAC WAPL WASHC4 WDFY1 WDFY2 WDFY3 WDPCP WDR20 WDR26 WDR33 WDR37 WDR41 WDR43 WDR44 WDR7 WDR70 WIPF1 WIPI1 WLS WNK1 WNT5A WNT5B WRN WSB1 WTAP WWC2 WWOX WWP2 WWTR1 XIAP XKR6 XPO1 XPO4 XPO6 XPR1 XRCC4 XRN1 YAF2 YAP1 YARS1 YEATS2 YES1 YLPM1 YME1L1 YTHDC2 YTHDF3 ZBTB16 ZBTB20 ZBTB35 ZBTB38 ZBTB7A ZC3H12C ZC3H13 ZC3H14 ZC3H7A ZC3H7B ZCCHC7 ZDHHC20 ZEB1 ZEB2 ZFAND3 ZFAND6 ZFC3H1 ZFHX3 ZFPM2 ZFR ZFX ZFYVE16 ZFYVE9 ZHX3 ZKSCAN1 ZMAT3 ZMIZ1 ZMYM2 ZMYM4 ZMYND11 ZMYND8 ZNF148 ZNF207 ZNF236 ZNF280D ZNF292 ZNF37A ZNF407 ZNF451 ZNF462 ZNF532 ZNF544 ZNF609 ZNF618 ZNF638 ZNF644 ZNF652 ZNF721 ZNF804A ZNF83 ZNF91 ZNHIT6 ZNRF1 ZRANB2 ZRANB3 ZSWIM6 ZYG11B ZZEF1
Column: 41598_2025_19453_MOESM5_ESM.xlsx-Cluster_4_gene_profile-FeatureName

Genes (118): ANLN ARHGAP11B ARL6IP1 ASPM ATAD2 AURKA BIRC5 BRIP1 CCDC18 CCNA2 CCNB1 CCNB2 CDC20 CDCA2 CDCA8 CDK1 CDKN3 CENPE CENPF CENPK CENPP CEP128 CEP55 CHAF1A CIT CKAP2 CKS1B CKS2 CLSPN DBF4 DDX39A DEK DEPDC1 DIAPH3 DLGAP5 DNAJC9 DNMT1 DTYMK E2F7 ENDOG EXOSC8 FANCA FEN1 FOSL1 GINS2 GMNN GSTCD GTSE1 H2AX H4C3 HELLS HMGB2 HMMR HS3ST3A1 ITGB3BP KCNMA1 KIF11 KIF18B KIF20B KIF23 KIF2C KIF4A KNL1 KPNA2 LMNB2 MAD2L1 MCM3 MCM4 MCM7 MELK MIS18BP1 MKI67 MMS22L MYO19 MZT1 NCAPG NDC80 NSD2 NUF2 NUSAP1 ORC6 PBK PCLAF PCNA PHF19 PLK1 POLE3 POLQ POLR1G PRC1 PRR11 PRSS3 RAD21 RBL1 RFWD3 RPL39L RRM1 RRM2 SGO2 SHCBP1 SMC2 SMC3 SMC4 SPDL1 STMN1 TACC3 TCOF1 TK1 TMPO TOP2A TPX2 TYMS UBE2C UBE2S UBE2T USP1 VRK1 ZWINT
Column: 41598_2025_19453_MOESM5_ESM.xlsx-Genes_used_in_Pathway_Analysis-Genes_in_Cluster_1

Genes (74): ABCA1 ADAMTS1 ADAMTS9 ADGRL3 ANGPT1 BEX1 BICC1 C1QTNF1 CCDC102B CCL2 CDH20 CDKN1A CEBPD CFH CITED2 COL8A1 CTIF CXCL1 CXCL6 CYP1B1 DAB2 DDIT4 DEPTOR DIO2 DOCK4 FBN2 FOXO1 GGT5 GLRX GPRC5A ICAM1 IGFBP5 IL1R1 KIF26B KLF9 LACTB LAMA2 MAOA MAP3K5 MCC MDM2 MME MXD4 NCKAP5 NR1H4 NRCAM PAPPA PAPSS2 PDE1A PDE4B PDE5A PDE7B PLA2G4A PLK2 PLSCR4 PRRG1 PTGS2 RARB SAA1 SAT1 SEL1L3 SMAD6 SOD2 SULT1E1 SVEP1 TGM2 TMEM135 TMEM156 TNS3 TUBA1A USP53 VCAM1 WIPI1 ZMAT3
Column: 41598_2025_19453_MOESM5_ESM.xlsx-Genes_used_in_Pathway_Analysis-Genes_in_Cluster_2

Genes (132): ATOX1 ATP5F1E ATP5IF1 ATP5ME ATP5MF ATP5MG ATP5MJ ATP5MK ATP5PD ATP5PO C12orf57 COMMD6 COX17 COX5A COX5B COX6A1 COX6B1 COX6C COX7B COXFA4 CSNK2B DNPH1 DPM3 DYNLRB1 ELOB FAU FKBP1A GAPDH GMFG GSTP1 HIGD1A HSPB1 IFI27L2 IFITM2 IL32 ISG15 LAMTOR2 LGALS1 MIF MRPL52 MRPS21 MT-ATP6 MT-ATP8 MT-CO1 MT-CO2 MT-CO3 MT-CYB MT-ND1 MT-ND2 MT-ND3 MT-ND4 MT-ND4L MT-ND5 MT-ND6 MT1A MT2A MTLN MYL9 NAA38 NDUFA1 NDUFA11 NDUFA2 NDUFA3 NDUFA6 NDUFAF3 NDUFB1 NDUFB11 NDUFB2 NDUFB3 NDUFB4 NDUFB7 NDUFS5 NDUFS7 NICOL1 PET100 PFDN4 PFN1 PHPT1 POLR2I POLR2L PPIA PRDX2 PSMB3 PSMB4 RAB13 RAC2 RNF181 ROMO1 RPL19 RPL22 RPL23A RPL28 RPL31 RPL32 RPL35 RPL36A RPL38 RPL39 RPL6 RPLP2 RPS13 RPS15 RPS21 RPS24 RPS25 RPS26 RPS27 RPS27L RPS29 RPS5 S100A10 S100A11 S100A6 SH3BGRL3 SLIRP SNRPC SNRPD2 STMN1 TIMM8B TMSB10 TPM2 TXN TXNDC17 UBA52 UBL5 UQCC2 UQCR10 UQCR11 UQCRB UQCRQ WDR83OS ZNHIT1
Column: 41598_2025_19453_MOESM5_ESM.xlsx-Genes_used_in_Pathway_Analysis-Genes_in_Cluster_3

Paper: PMC12514230 (part 3 of 4)
